Source: Rummagene, which extracts columns of genes from supplementary tables. Genes are given as human symbols even where the study used another organism, and not in the table's order.

Genes (15): C4A DIO3 MAB21L3 CENPX C12orf57 UBA7 C3 DIO2 C9 C5 C7 C6 USE1 ACKR2 C2
Column: Table_1.DOCX-0-Serial_No_Biolog_1
Caption: amino acids, 7 hexose-PO4, 7 hexose acids, 10 carboxylic acids, esters, and fatty acids (**Supplementary Table 1**)  Click here for additional data file

Paper: PMC9808048
